Gene lists read by software from the paper's tables and supplementary files (Rummagene). Names were converted to human gene symbols, whatever the organism studied; row order is not kept.

Genes (196): ABO, ADAM19, ADAM30, ADGRG6, APEH, APOA5, ARID5B, AS3MT, ATOH7, ATP2A1, BACH2, BARD1, BDH2, BRCA2, BTNL2, BUD13, CABLES1, CACFD1, CACNB4, CBX7, CCDC88C, CCHCR1, CCL21, CDH13, CDT1, CEBPE, CELSR2, CEP170B, CFB, CHRNA3, CLPTM1L, CNNM2, CNRIP1, CPN1, CREB3L2, CSF3, CTNNB1, CTRB1, CTSH, CYP2C19, DHX15, DOCK6, DOCK7, DOK7, ECHDC1, EOMES, EPGN, EPO, ERBB3, EXOC3L4, EXOSC9, F13A1, F7, FCRL3, FGFRL1, FKBPL, FUT2, FUT3, GATAD2A, GCDH, GGA2, GGCX, GIPR, GLMP, GLT8D1, GNAS, GP1BA, GP6, GPLD1, GPX4, HAPLN4, HHIP, HLA-DOA, HLA-DPA1, HLA-DPB1, HLA-DQB2, HLA-DRA, HLA-DRB5, HLA-G, HMGA2, HTRA1, IGF1, IGF2, IGF2BP2, IHO1, IKZF1, IL12B, INAVA, IRGM, ISYNA1, ITGAL, IVD, JMJD1C, KCTD17, LGALS3, LIPA, LIPC, LOXL1, LRP5, LY6G5C, LY6K, MACO1, MAD1L1, MADD, MAP2K3, MARCHF8, MEF2D, MEIS1, MGMT, MICA, MICAL1, MLXIPL, MMP7, MOB3B, MUC1, MYLIP, NAB1, NFATC4, NKX3-1, NME9, NOC3L, NOS1AP, NOTCH4, NPLOC4, NR1H3, NT5DC2, OR51B6, ORMDL3, OVOL1, PADI4, PAN2, PER3, PHLDB1, POU2AF3, POU5F1, PRRT1, PRSS1, PSORS1C2, PTPRN2, QPCT, RAC1, RBM5, RCC2, RET, RHOD, RHPN2, RUNX3, SCGB1A1, SCMH1, SERPINE1, SIPA1, SLC12A4, SLC12A7, SLC16A8, SLC1A2, SLC2A9, SLC35E4, SLC39A13, SMOC1, SP7, ST6GAL1, STAT3, SUSD2, TACC3, TBL2, TBX2, TCEA3, TCHHL1, TDRD10, TFAP2E, TMEM263, TNFRSF13B, TNFRSF1A, TNFSF12, TNP2, TOX3, TP53INP1, TRIM26, TRIM31, TRIM8, TSBP1, TSEN34, TXNL4B, UBE2E2, UBE2L3, ULK4, USP1, VMP1, VPS53, VWF, WBP2NL, WNT16, XBP1, ZBTB12, ZBTB38, ZNF687
Column: ncomms10047-s2.xlsx-Sheet1-Unnamed_4
Caption: Supplementary Data 1African meQTLs identified in genome-wide association studies (GWAS) as associated with human diseases/traits

Paper: PMC4674682
